Paper: PMC8415636
Source: Rummagene, which extracts columns of genes from supplementary tables. Genes are given as human symbols even where the study used another organism, and not in the table's order.

Column: Data_Sheet_1.xlsx-Table_S3-Table_S3_The_127_hub_prognostic_genes_that_related_to_stemness
Caption: an independent and robust prognostic biomarker for evaluating MM patient outcomes (Table 2 and **Supplementary Tables 1**)  Click here for additional data file
Genes (127): ALCAM, APOBEC3B, ASPM, ATAD2, BRI3BP, BRIP1, BUB1B, CBX7, CCDC34, CCNB1, CCNB2, CD79A, CDC20, CDC6, CDC7, CDCA7L, CDK1, CDKN3, CENPA, CENPH, CENPK, CENPW, CEP128, CEP55, CKS1B, CPQ, CSE1L, DCAF13, DCK, DEPDC1B, DHFR, DKC1, DLGAP5, DNMT1, DONSON, DTL, E2F8, ECT2, EZH2, FABP5, FANCL, FEN1, FIGNL1, FOXM1, GGH, GINS1, GMNN, HAUS1, HLA-DOB, HMGB2, HMGN5, HPRT1, KIF11, KIF14, KIF15, KIF18A, KIF18B, KIF20A, KPNA2, LMNB1, LRR1, MAD2L1, MAGEC2, MASTL, MCM2, MCM3, MCM5, MCM6, MELK, MEMO1, MEST, MFAP3L, MGME1, MRPL13, MSH2, MTFR2, MTHFD1, NCAPG, NCAPG2, NDC80, NEK2, NUF2, NUP85, NUSAP1, NXT2, OIP5, PBK, PCNA, POLE2, PRC1, RACGAP1, RAD51AP1, RBBP8, RFC4, RMI1, RNASEH2A, RRM1, RRM2, RUMY1, RUMY2, RUMY3, RUMY4, SHCBP1, SKP2, SMC2, SMC4, SPC25, SPDL1, SUV39H2, TFDP1, TIPIN, TMEM97, TOP2A, TOPBP1, TPX2, TRIP13, TTK, TUBG1, TYMS, UBE2C, UBE2T, UHRF1, UNG, WEE1, ZNF367, ZWILCH, ZWINT

Column: Data_Sheet_1.xlsx-Table_S4-Table_S4_The_34_pivotal_stemness-related_signatures
Caption: an independent and robust prognostic biomarker for evaluating MM patient outcomes (Table 2 and **Supplementary Tables 1**)  Click here for additional data file
Genes (34): BUB1B, CCNB1, CCNB2, CDC20, CDC6, CDC7, CDK1, CENPA, CENPH, CENPK, DONSON, FEN1, GINS1, GMNN, KIF18A, MAD2L1, MCM2, MCM3, MCM5, MCM6, NCAPG, NDC80, NUF2, NUP85, PCNA, RBBP8, RFC4, SMC2, SMC4, SPC25, SPDL1, TIPIN, ZWILCH, ZWINT
